Gene lists read by software from the paper's tables and supplementary files (Rummagene). Names were converted to human gene symbols, whatever the organism studied; row order is not kept.

Genes (25): ACADM, ALPL, ATP7B, CBS, COL4A4, COQ4, CYP27A1, DUOX2, GALC, GJB2, MEFV, MMACHC, PAH, PRODH, PTS, SLC12A3, SLC22A5, SLC25A13, SLC26A4, SLC37A4, SMN1, SMPD1, TAT, TH, UNC13D
Column: 12887_2023_Article_4030.nxml--Genes

Paper: PMC10161501
